Paper: PMC9894588
Gene lists read by software from the paper's tables and supplementary files (Rummagene). Names were converted to human gene symbols, whatever the organism studied; row order is not kept.

Column: fgene-13-1085785.nxml--Gene_markers
Caption: Macrophages, Monocytes, Natural Killer cells, Neutrophils, and Dendritic cells express ABI3BP to varying degrees (**Table 1**)  Correlation analysis between ABI3BP and immune cell marker gene in TIMER and GEPIAGEPIAPuritypCD19MS4A1CD79ACD8ACD8BIL2RABCL6CXCR5ICOSIL12RB1STAT1CCR5CCR4STAT6HAVCR1IL21RIL23RCCR6STAT5BNT5ECCR8IL7RPDCD1CTLA4LAG3HAVCR2NOS2IRF5PTGS2CD163MRC1CD209MS4A4ACCL2CD68IL10CD14CD33ITGAXB3GAT1KIR3DL1CD7FCGR3ACCR7CD55ITGAMCD1CTHBDNRP1
Genes (49): B3GAT1, BCL6, CCL2, CCR4, CCR5, CCR6, CCR7, CCR8, CD14, CD163, CD19, CD1C, CD209, CD33, CD55, CD68, CD7, CD79A, CD8A, CD8B, CTLA4, CXCR5, FCGR3A, HAVCR1, HAVCR2, ICOS, IL10, IL12RB1, IL21R, IL23R, IL2RA, IL7R, IRF5, ITGAM, ITGAX, KIR3DL1, LAG3, MRC1, MS4A1, MS4A4A, NOS2, NRP1, NT5E, PDCD1, PTGS2, STAT1, STAT5B, STAT6, THBD
